Gene lists read by software from the paper's tables and supplementary files (Rummagene). Names were converted to human gene symbols, whatever the organism studied; row order is not kept.

Genes (323): ABI3 ACOT7 ACSL5 ACTG1 ACTN4 ACTR3 ADAM19 ADAM8 ADAR ADGRG5 AHI1 AIM2 AKAP5 ALOX5AP ANXA5 APOBEC3C APOBEC3F APOBEC3G APOBEC3H APOL2 APOL6 ARAP2 ARHGAP18 ARHGAP26 ARID5B ARL6IP5 ARPC5L ATP2B4 ATP6V0D1 B4GALT1 BATF BAZ1A BAZ1B BCL3 BHLHE40 BIK BIRC3 BIRC5 BLM CALHM2 CAPZA1 CCL1 CCL20 CCL3 CCR2 CCR5 CCR6 CD101 CD2 CD44 CD58 CD74 CD82 CD84 CD86 CDC42EP3 CDK2AP2 CENPM CGA CGAS CHD9 CIB1 CLDND1 CLEC2D CLIC1 CMTM6 COPB2 CPD CREM CRIP1 CRTAM CSF1 CSF2 CST7 CTLA4 CTNNA1 CTSA CTSC CTSL CXCR3 CXCR6 DAPK2 DDX17 DENND3 DHRS7 DNAI3 DNAJB1 DNAJC1 DNMT1 DOCK8 DYNLL1 EED EGLN3 EGR2 EMB EML4 ENTPD1 EOMES EPSTI1 ERGIC2 ERO1A ETV7 EVI2A EVI2B F2R FABP5 FAS FASLG FCRL6 FES FOXP3 FRMD4B FURIN GAB3 GAPDH GBP2 GCLM GFI1 GIMAP4 GIMAP7 GIMAP8 GLB1 GLCCI1 GLUL GNLY GOLGA4 GOLIM4 GPR18 GPR34 GZMA GZMB GZMK HNRNPLL HOPX HSPA8 ICOS IDH2 IFI16 IFI30 IFNAR1 IFNG IFNGR1 IGFBP2 IL10RB IL12RB2 IL15RA IL18R1 IL18RAP IL21R IL23R IL2RA IL2RB IQGAP2 IRF6 IRF8 ITGB1 ITPRIPL1 IVNS1ABP JAKMIP1 JPT1 KCNA3 KCNK5 KLRB1 KMT2A LCP1 LCP2 LDHA LGALS1 LGALS3 LIMS1 LPXN LRRFIP1 LTA MCOLN2 METRNL MGAT5 MKI67 MTHFD1 MTHFD2 MX2 MYL12B MYO1F MZB1 NAGA NBEAL2 NBN NCF4 NCOA7 NCOR1 NDFIP2 NEK7 NFE2L3 NIBAN1 NKG7 NPDC1 NTRK1 OAS2 OASL OGT OLFM4 OPTN ORMDL2 P2RY11 P4HA2 PARP14 PARP8 PCLAF PDZD11 PERP PFKP PGAM1 PLEK PLSCR1 PMEPA1 PPP1R12A PPP2R2B PRSS57 PSMA5 PSMB2 PSMB9 PTPN22 PTPRC RAB11FIP1 RAP1GDS1 RBPJ RGS16 RGS3 RGS9 RNF146 RNF149 RNF4 RORC RPS6KA5 RRM2 S100A11 S100A4 SAMD3 SAMD9L SAMHD1 SAMSN1 SEC24D SELENOT SEMA7A SERPINB1 SERPINB9 SH2D2A SH3BGRL3 SH3BP5 SIK3 SIPA1L2 SKAP2 SLA SLAMF1 SLAMF7 SLAMF8 SLC1A5 SLC43A3 SLCO4A1 SMAP1 SMC4 SMIM15 SMPDL3A SNAPIN SNTB2 SNX1 SPC25 SPINK2 SPSB1 SRI ST6GALNAC4 STARD3NL STAT1 STAT4 STK39 STX11 SYNE2 SYNRG SYTL2 SYTL3 TANK TC2N THRAP3 TIGIT TIMD4 TK1 TMCO1 TMEM120A TMEM140 TMEM156 TNF TNFRSF18 TNFRSF1B TNFRSF4 TNFRSF8 TNFRSF9 TNFSF10 TNFSF14 TNFSF4 TOP2A TOX2 TPM4 TPR TPX2 TRAF1 TRIM22 TRIM5 TSPAN5 TTC39C TYMS UBE2C UBXN4 UCP2 UPP1 VDR VOPP1 WSB2 XBP1 ZBED2 ZBP1 ZBTB38 ZNF101 ZNF683 ZNRF1
Column: JEM_20222090_TableS7.xlsx-JEM_20222090_TableS7-gene_id; JEM_20222090_TableS6.xlsx-JEM_20222090_TableS6-gene_id
Caption: in granuloma CD4 and CD8 T cells (Fig. 2 I; and Tables S6 and **S7**)  lists correlations between TNFRSF8 and other genes in CD8 T cells  Click here for additional data file

Genes (539): ABI3 ACOT7 ACOT9 ACSL4 ACSL5 ACTG1 ACTN4 ACTR3 ADAM19 ADAM23 ADAM8 ADAR ADGRG5 ADIRF ADTRP AFMID AHI1 AHR AIM2 AKAP5 AKIRIN2 ALOX5AP ALPK1 ANKRD10 ANP32E ANTXR2 ANXA2 ANXA3 ANXA4 ANXA5 APOBEC3C APOBEC3F APOBEC3G APOBEC3H APOL2 APOL6 ARAP2 ARHGAP11A ARHGAP18 ARHGAP26 ARID5B ARL5A ARL6IP5 ARPC5L ATAD2 ATP2B4 ATP6V0D1 ATP6V1C1 ATP6V1D ATRX AURKB B4GALT1 BARD1 BATF BAZ1A BAZ1B BCL3 BHLHE40 BIK BIRC3 BIRC5 BLM BUB1 CALHM2 CAMK1 CAPZA1 CASS4 CCDC12 CCL1 CCL20 CCL3 CCND2 CCPG1 CCR2 CCR4 CCR5 CCR6 CCR8 CD101 CD2 CD200R1 CD274 CD276 CD40LG CD44 CD53 CD58 CD70 CD74 CD80 CD82 CD84 CD86 CD8A CDC42EP3 CDCA5 CDCA7 CDK1 CDK2AP2 CENPF CENPM CEP55 CGA CGAS CHD9 CHRNE CIB1 CISH CITED2 CKS2 CLDND1 CLEC2D CLIC1 CLIC4 CMA1 CMTM6 COA1 COL5A3 COPB2 COQ2 COTL1 CPA3 CPD CPM CR2 CREM CRIP1 CRTAM CSF1 CSF2 CSNK1A1 CST7 CTLA4 CTNNA1 CTSA CTSC CTSL CXCL13 CXCR3 CXCR5 CXCR6 CYSTM1 DAPK2 DDX17 DENND1B DENND2D DENND3 DGAT2 DHRS7 DMTN DNAI3 DNAJB1 DNAJC1 DNMT1 DOCK5 DOCK8 DRC10 DTX3L DUSP4 DUSP6 DYNLL1 EED EGLN3 EGR2 EIF4G3 ELOA EMB EML4 ENTPD1 EOMES EPSTI1 ERGIC2 ERO1A ETV6 ETV7 EVI2A EVI2B F2R F2RL1 FABP5 FAM107B FAM111A FAS FASLG FCRL6 FES FOXN2 FOXP3 FRMD4B FUCA1 FURIN FUT7 FYB1 GAB3 GADD45G GAPDH GBP2 GCLM GFI1 GIMAP4 GIMAP7 GIMAP8 GIPC2 GLB1 GLCCI1 GLUL GNG2 GNLY GOLGA4 GOLIM4 GPC1 GPR18 GPR25 GPR34 GRAMD2B GZMA GZMB GZMK HERC1 HNRNPLL HOPX HPGD HPSE HS6ST2 HSPA2 HSPA8 ICA1 ICAM1 ICOS IDH2 IFI16 IFI30 IFNAR1 IFNAR2 IFNG IFNGR1 IFNL1 IGFBP2 IKZF3 IL10 IL10RB IL12RB2 IL15RA IL18 IL18R1 IL18RAP IL1R2 IL21 IL21R IL23R IL26 IL2RA IL2RB IL33R IL7 IQGAP2 IRF4 IRF6 IRF8 ISG15 ITGB1 ITPRIPL1 IVNS1ABP JAKMIP1 JAKMIP2 JPT1 KAT2B KCNA3 KCNK5 KCNMB1 KIF11 KIF20B KIF23 KLRB1 KMT2A LAP3 LCP1 LCP2 LDHA LEO1 LGALS1 LGALS3 LIMS1 LMNA LPGAT1 LPXN LRRFIP1 LTA LY96 MAF MAP1LC3A MAP3K5 MATN2 MCOLN2 METRNL MGAT5 MGST2 MKI67 MOB1A MOCOS MSC MTHFD1 MTHFD2 MX2 MYBL2 MYCBP2 MYL12B MYO1F MYO5A MZB1 NABP1 NAGA NBEAL2 NBN NCF4 NCOA7 NCOR1 NDFIP2 NEK7 NFATC2 NFE2L2 NFE2L3 NFKBID NIBAN1 NKG7 NMI NPDC1 NPTN NTRK1 NUSAP1 OAS1 OAS2 OASL ODC1 OGT OLFM4 OPTN ORMDL2 OSM OSTF1 P2RY11 P4HA2 PARP14 PARP8 PARP9 PCLAF PDCD1 PDGFA PDZD11 PERP PFKP PGAM1 PHTF2 PI4K2B PICALM PIK3CG PKIG PLEK PLSCR1 PMEPA1 POC5 POLD3 PPIF PPP1R12A PPP2R2B PRDM1 PRDX3 PRPF40A PRSS57 PSEN1 PSIP1 PSMA5 PSMB2 PSMB9 PTPN22 PTPRC PTPRJ PTTG1 QTMAN RAB11FIP1 RAP1GDS1 RBPJ REEP3 REEP5 RESF1 REV3L RGS16 RGS3 RGS9 RNASE4 RNF111 RNF146 RNF149 RNF34 RNF4 RORC RPS6KA5 RRM2 S100A11 S100A4 SACM1L SAMD3 SAMD9L SAMHD1 SAMSN1 SCN1B SEC24D SEL1L3 SELENOT SEMA7A SERPINB1 SERPINB9 SH2D2A SH3BGRL3 SH3BP5 SIK3 SIPA1L2 SIT1 SKAP2 SLA SLAMF1 SLAMF7 SLAMF8 SLC1A5 SLC25A24 SLC35D2 SLC43A3 SLC7A10 SLC9A9 SLCO4A1 SMAP1 SMC4 SMC6 SMIM15 SMPDL3A SNAPIN SNTB2 SNX1 SPATS2L SPC25 SPINK2 SPPL2A SPSB1 SRI ST3GAL5 ST6GALNAC4 STAMBPL1 STARD3NL STAT1 STAT4 STK39 STRIP2 STX11 SYNE2 SYNRG SYT11 SYTL2 SYTL3 TANK TBK1 TBL1XR1 TBX21 TC2N TCHH TGFBR3 THRAP3 TIFA TIGIT TIMD4 TINAGL1 TJP2 TK1 TMCO1 TMEM120A TMEM140 TMEM156 TMEM33 TMEM87A TMEM98 TNF TNFRSF18 TNFRSF1B TNFRSF4 TNFRSF8 TNFRSF9 TNFSF10 TNFSF13B TNFSF14 TNFSF4 TNFSF8 TNFSF9 TOP2A TOX2 TPD52 TPH1 TPM4 TPR TPST2 TPX2 TRAF1 TRAM1 TRIB1 TRIM22 TRIM5 TRPS1 TSPAN5 TTC13 TTC39B TTC39C TUT7 TXNRD1 TYMS UBA5 UBE2A UBE2C UBXN4 UCP2 UHRF1 ULBP3 UPP1 VDAC3 VDR VMP1 VOPP1 WFDC2 WSB2 XAF1 XBP1 XRCC5 YWHAB ZBED2 ZBP1 ZBTB38 ZC2HC1A ZMPSTE24 ZNF101 ZNF683 ZNRF1 ZP3
Column: JEM_20222090_TableS4.xlsx-JEM_20222090_TableS4-gene_id
Caption: correlated and 36 genes significantly negatively correlated with bacterial burdens (Fig. 2 A and **Table S4**)  lists correlations between CFU and genes in CD4 T cells  Click here for additional data file

Genes (1677): ABCA6 ABCB1 ABCB9 ABCF1 ABHD12B ABHD13 ABHD15 ABHD17A ABHD3 ABI3 ABLIM1 ABT1 ACOD1 ACOT2 ACOT7 ACSL5 ACTG1 ACTN1 ACTN4 ACTR3 ADAM12 ADAM19 ADAM23 ADAM33 ADAM8 ADAMDEC1 ADAMTS14 ADAP1 ADAR ADD3 ADGRE5 ADGRG5 ADGRL1 ADI1 ADIRF ADORA2B ADRB1 ADTRP AEBP1 AGFG1 AGFG2 AGR3 AHI1 AHNAK AIG1 AIM2 AKAP17A AKAP5 AKAP9 AKIRIN1 ALDH3A2 ALOX5AP AMIGO1 AMIGO2 AMPD3 AMZ1 ANAPC16 ANK3 ANKMY1 ANKRD11 ANKRD29 ANKRD31 ANKRD6 ANP32B ANPEP ANXA1 ANXA2 ANXA5 AOAH AP2M1 APAF1 APLP2 APMAP APOBEC3A APOBEC3C APOBEC3F APOBEC3G APOBEC3H APOC1 APOD APOE APOL2 APOL6 AQP3 ARAP2 ARF1 ARF4 ARF6 ARHGAP10 ARHGAP12 ARHGAP18 ARHGAP26 ARHGAP31 ARHGAP45 ARHGEF1 ARHGEF11 ARHGEF16 ARHGEF18 ARHGEF28 ARHGEF4 ARHGEF7 ARID4A ARID5B ARL4C ARL6IP5 ARPC5 ARPC5L ARPP19 ARRB2 ASB2 ASCC1 ASCC3 ASL ASPM ATCAY ATF4 ATG9B ATP1A1 ATP2B4 ATP5ME ATP6V0A1 ATP6V0C ATP6V0D1 ATP6V0E2 ATP6V1F ATP6V1G1 ATP6V1H ATP8B4 ATRNL1 ATXN1 ATXN2L AUTS2 B3GNT5 B3GNT7 B4GALT1 BACH2 BAK1 BATF BATF3 BAZ1A BAZ1B BBC3 BCAP31 BCAT1 BCKDHB BCL11B BCL2 BCL3 BCL6 BCL7A BCL7B BCLAF1 BCR BDP1 BEX3 BEX4 BGN BHLHE23 BHLHE40 BHLHE41 BICDL1 BICDL2 BIK BIN2 BIRC2 BIRC3 BIRC5 BLM BOD1L1 BPTF BRCA1 BRIX1 BST2 BTF3 BTG1 BUB1B BZW1 C1QL3 C1QTNF4 C1QTNF9 CA11 CA5A CA6 CACNA1D CALHM2 CALM1 CAMP CAND2 CAPG CAPN2 CAPZA1 CASP8 CASS4 CAST CBLB CBX2 CCDC106 CCDC146 CCDC181 CCDC183 CCDC187 CCDC30 CCDC69 CCDC78 CCDC88C CCKBR CCL1 CCL18 CCL20 CCL3 CCL5 CCND3 CCNI CCNL1 CCPG1 CCR1 CCR2 CCR5 CCR6 CCR7 CCR9 CCRL2 CD101 CD151 CD160 CD163 CD19 CD2 CD244 CD248 CD27 CD276 CD28 CD36 CD44 CD48 CD5 CD52 CD55 CD58 CD59 CD6 CD7 CD74 CD79A CD82 CD84 CD86 CD8B CD99 CDC25B CDC42BPG CDC42EP3 CDC7 CDH4 CDK18 CDK2AP2 CDKN2AIP CDKN2D CDO1 CDON CEBPB CEBPD CELF2 CENPM CENPV CERK CETP CFAP45 CFH CGA CGAS CHD2 CHD3 CHD9 CHIT1 CHMP7 CHPT1 CHRNB1 CHST12 CHSY1 CIB1 CIBAR2 CIRBP CISD3 CISH CKLF CLDN4 CLDND1 CLEC12A CLEC2D CLEC4E CLEC4G CLEC6A CLIC1 CLIC5 CLINT1 CLSPN CLSTN1 CMA1 CMTM6 CMTM7 CNBP CNN2 CNOT2 CNOT7 CNTLN COA3 COL5A3 COMMD6 COMMD7 COMMD9 COPB2 COPG1 COPRS COPS6 COPS9 COQ8A CORO2A CORO6 COX4I1 COXFA4 CPD CPM CRCP CREBRF CREM CRIP1 CRTAM CRY1 CSDE1 CSF1 CSF2 CSNK1E CSPG5 CST3 CST6 CST7 CSTA CTLA4 CTNNA1 CTSA CTSB CTSC CTSF CTSH CTSL CTSS CWC15 CXCL10 CXCL8 CXCR3 CXCR6 CYB5A CYB5B CYP27A1 CYP4F22 CYTH1 CYTIP DACT1 DAPK2 DARS2 DAZAP1 DAZAP2 DBI DCAF16 DDOST DDX17 DDX3X DDX5 DDX54 DDX6 DDX60 DEDD2 DENND3 DENND4A DENND5A DEPDC7 DERL1 DGCR6 DGKA DGKZ DHCR24 DHDDS DHRS7 DHX15 DHX40 DIP2C DISP1 DMAC1 DMTN DMXL2 DNAI3 DNAJA3 DNAJB1 DNAJB13 DNAJB14 DNAJB6 DNAJC1 DNM3 DNMT1 DNPH1 DNTTIP2 DOCK1 DOCK5 DOCK8 DOK4 DPEP2 DPF3 DPM1 DPM3 DRG2 DST DTNBP1 DUSP18 DUSP2 DUSP6 DYNLL1 DYRK2 EDAR EDEM2 EEA1 EED EEF1A1 EEF1B2 EEF1D EEF1G EEF2 EFCC1 EFHD2 EGFL7 EGLN3 EGR1 EGR2 EIF1 EIF1B EIF3E EIF3F EIF3G EIF3K EIF4A2 EIF4E3 EIF4G2 EIF5B ELOB ELOVL5 EMB EMC6 EMC9 EML4 EMP3 ENDOG ENO2 ENPP1 ENTPD1 ENTPD3 EOMES EPHA1 EPHX1 EPSTI1 ERGIC2 ERO1A ERRFI1 ETS1 ETV6 ETV7 EVA1C EVI2A EVI2B EVPL EXD3 EXOSC6 EXPH5 EZR F2R F8A1 FABP4 FABP5 FAM111B FAM117A FAM13A FAM184B FAM3C FANCI FAS FASLG FASTKD5 FAU FBXL16 FBXL2 FBXL3 FBXO17 FBXO33 FBXO34 FCER1G FCGRT FCMR FCRL3 FCRL6 FDFT1 FDPS FEM1A FES FFAR4 FGL2 FGR FHL1 FHOD1 FKBP1A FKBP5 FKBP8 FLNA FLT3LG FNBP1 FOLR2 FOSB FOSL2 FOXO1 FOXP1 FOXP3 FRMD4B FTH1 FTL FUOM FURIN FUS FUT7 FZD10 G3BP2 GAB3 GABARAPL1 GAK GAL3ST4 GALE GALNT3 GALR3 GAMT GAPDH GAS2L1 GAS7 GBP2 GCLM GCNT1 GCNT4 GCSAM GEM GEMIN7 GFI1 GGNBP2 GGT7 GIMAP1 GIMAP1-GIMAP5 GIMAP2 GIMAP4 GIMAP6 GIMAP7 GIMAP8 GIPC3 GKAP1 GLA GLB1 GLCCI1 GLG1 GLIPR1 GLIPR2 GLUL GNA11 GNA13 GNA15 GNG11 GNLY GOLGA4 GOLIM4 GP1BB GPC2 GPER1 GPHN GPNMB GPR155 GPR18 GPR25 GPR34 GPR35 GPR65 GPR68 GPR82 GPRASP2 GPSM3 GPX4 GRAMD1B GRAP GRIPAP1 GRK6 GRN GSDMA GSDMC GSN GSTM2 GSTO1 GTF3A GTPBP1 GYPC GZMA GZMB GZMH GZMK GZMM H1-10 H1-3 H1-5 H2AC20 H2AC7 H3-3B HACD1 HACD3 HACE1 HAT1 HAVCR2 HBP1 HCST HDC HEG1 HIF1A HIF1AN HINT1 HIVEP1 HIVEP3 HM13 HMGA1 HMOX2 HNRNPA0 HNRNPA1 HNRNPD HNRNPDL HNRNPL HNRNPLL HNRNPU HNRNPUL1 HOOK3 HOPX HSD17B8 HSP90AB1 HSPA8 HSPD1 HTRA1 HYAL1 ICAM2 ICOS ID3 IDH1 IDH2 IFI16 IFI30 IFIH1 IFIT2 IFIT3 IFITM1 IFNAR1 IFNG IFNGR1 IFNGR2 IFRD1 IGFBP2 IGFLR1 IKZF2 IL10 IL10RB IL12RB2 IL15RA IL18 IL18R1 IL18RAP IL1B IL21R IL23A IL23R IL26 IL2RA IL2RB IL33R IL6ST IL7 ING1 ING2 INKA1 INTU IPCEF1 IQGAP1 IQGAP2 IRF2 IRF2BP2 IRF3 IRF6 IRF8 IRF9 IRS2 ISL2 ITGA1 ITGA2B ITGA4 ITGA6 ITGAD ITGAE ITGAL ITGB1 ITGB2 ITGB7 ITM2B ITM2C ITPKB ITPR2 ITPRIPL1 IVNS1ABP JAKMIP1 JAKMIP2 JAML JMJD6 JPT1 JTB JUNB JUND JUP KANSL1L KCNA3 KCNG3 KCNK5 KCNQ1 KEAP1 KHDC4 KIAA1217 KIF15 KIF23 KIR2DL4 KLF13 KLF3 KLHDC2 KLRB1 KLRC1 KLRD1 KLRF1 KLRG1 KLRK1 KMT2A KREMEN1 KRT10 LAG3 LAIR1 LAPTM4A LAPTM5 LAT LAT2 LBH LCN2 LCP1 LCP2 LDHA LDLRAP1 LEF1 LGALS1 LGALS3 LILRA6 LILRB1 LIMD2 LIMS1 LLPH LOXL1 LPAR6 LPIN1 LPIN2 LPXN LRCH4 LRP5 LRRC1 LRRC14B LRRC59 LRRC75A LRRFIP1 LSM14A LSR LSS LTA LTBP3 LY6E LY86 LYPD1 LYSMD2 LYZ LZTS2 LZTS3 MACROD1 MAF MAFK MAGED4B MAGEH1 MAMDC2 MAML3 MAP2K2 MAP4 MAP4K1 MAP4K2 MAP7D1 MAPK1 MAPRE2 MARCKSL1 MARCO MAST4 MAT2B MATK MATN2 MATR3 MBNL1 MCOLN2 MCUB MDK MED10 MED15 MED21 MED30 MEIS3 METRNL MFGE8 MFNG MGAT4A MGAT5 MGST1 MIB2 MIS12 MKI67 MKNK2 MLEC MLLT3 MLXIP MMD MMEL1 MMP19 MMP25 MOB2 MOCOS MORC4 MORF4L1 MRC1 MRPL17 MRPL49 MRPS16 MRPS30 MSN MTHFD1 MTHFD2 MTOR MTSS1 MVB12B MX2 MXD4 MXI1 MXRA7 MYADM MYADML2 MYL12A MYL12B MYLIP MYO18A MYO1F MYO1G MYOF MYRF MYZAP MZB1 NACA NAGA NANP NAP1L1 NAT14 NBEAL2 NBN NCAM1 NCBP3 NCF2 NCF4 NCK2 NCOA2 NCOA7 NCOR1 NCR3 NDEL1 NDFIP2 NDUFB9 NEK7 NELFB NELFCD NFAT5 NFATC1 NFE2L3 NFIX NFKB2 NGFR NHERF1 NHLRC1 NIBAN1 NINJ1 NKD2 NKG7 NKIRAS1 NKTR NLRC5 NME2 NME4 NOP14 NOP53 NOS1AP NOTCH1 NOXA1 NPAS2 NPDC1 NPM1 NPTN NR1H2 NRGN NRIP1 NSA2 NSD2 NSMCE3 NSMF NT5DC3 NTRK1 NUDT16L1 NUP37 NXPE3 OAS2 OASL OCA2 OGT OLAH OLFM4 OLR1 OPLAH OPTN OR2H2 ORAI1 ORMDL2 OSER1 OST4 OSTC OTULIN P2RY11 P2RY14 P2RY6 P4HA2 PABPC1 PABPC4 PACS1 PACS2 PACSIN1 PAIP2 PAK1 PAK3 PALS1 PAOX PAPOLA PAQR5 PARP14 PARP8 PBXIP1 PCED1B PCLAF PDCD1 PDCD4 PDE4A PDE4B PDE6H PDE7A PDE7B PDGFA PDIA3 PDIA6 PDK1 PDLIM1 PDZD11 PDZD8 PDZRN3 PEBP1 PECAM1 PELI1 PER1 PERP PET100 PEX13 PF4V1 PFDN5 PFKP PFN2 PGAM1 PGBD1 PGGHG PHACTR1 PHF1 PHF19 PHLDA1 PHLPP2 PHTF1 PIAS2 PIK3AP1 PIK3IP1 PIK3R2 PIP4K2A PIP4K2C PKM PKN1 PLA2G2F PLA2G4C PLAAT3 PLAAT4 PLAC8 PLCG2 PLEK PLEKHF1 PLEKHG1 PLEKHN1 PLEKHO2 PLK2 PLK3 PLP2 PLS3 PLSCR1 PLSCR3 PLXDC1 PMEPA1 PML PNISR PNPLA6 PNPLA7 PNPO PNRC1 PNRC2 POLR1D POLR2M POMC POPDC3 PP2D1 PPARD PPARG PPBP PPFIBP2 PPL PPM1L PPM1M PPP1R12A PPP1R12C PPP1R15A PPP1R18 PPP1R2 PPP2R2B PPP2R5A PRC1 PRDX2 PREX1 PREX2 PRF1 PRKAR1A PRKAR1B PRKCH PRPF39 PRR15 PRR5 PRR5L PRR7 PRRT1 PRSS57 PSAP PSMA3 PSMA5 PSMB10 PSMB2 PSMB8 PSMB9 PSMC5 PSMD6 PSME2 PTCH1 PTGDR PTGDS PTGER4 PTK2B PTMA PTMS PTOV1 PTP4A1 PTP4A3 PTPMT1 PTPN1 PTPN13 PTPN22 PTPN7 PTPN9 PTPRC PTPRF PTTG1IP PUM1 PUM3 PVRIG PYCARD PYHIN1 PYURF RAB10 RAB11FIP1 RAB27A RAB8A RABAC1 RACK1 RAD23A RALGDS RALY RAMAC RAP1GDS1 RASA3 RASGRF2 RASGRP2 RASL11B RASSF3 RBM28 RBM3 RBM38 RBM48 RBM5 RBM7 RBM8A RBMX RBP4 RBPJ RCAN3 RCC1 RCN3 RDM1 RDX RELL1 REPIN1 RESF1 RETN RFFL RFLNB RFX2 RGCC RGMA RGS1 RGS10 RGS16 RGS18 RGS2 RGS3 RGS9 RHOC RHOG RIPK3 RIPOR2 RNASE2 RND1 RNF103 RNF115 RNF144A RNF145 RNF146 RNF149 RNF166 RNF212 RNF213 RNF26 RNF4 RNPEPL1 RNPS1 RORC RP1L1 RPGRIP1L RPH3AL RPL10 RPL10A RPL11 RPL12 RPL13 RPL13A RPL14 RPL15 RPL17 RPL18 RPL18A RPL19 RPL21 RPL22 RPL23 RPL23A RPL24 RPL26 RPL27 RPL27A RPL28 RPL3 RPL30 RPL31 RPL32 RPL34 RPL35 RPL35A RPL36 RPL36AL RPL37 RPL38 RPL4 RPL41 RPL5 RPL6 RPL7 RPL7A RPL8 RPL9 RPLP0 RPLP1 RPLP2 RPS10 RPS11 RPS12 RPS13 RPS14 RPS15 RPS15A RPS16 RPS17 RPS18 RPS19 RPS20 RPS21 RPS23 RPS24 RPS25 RPS26 RPS27 RPS28 RPS29 RPS3 RPS4X RPS4Y1 RPS5 RPS6KA3 RPS6KA5 RPS6KB2 RPS7 RPS8 RPS9 RPSA RPUSD2 RRAGD RRBP1 RRM2 RSL1D1 RSL24D1 RSPH6A RTF1 RTL6 RTL8C RUNX3 RWDD3 RXRG S100A10 S100A11 S100A4 S100A6 S100PBP S1PR1 SAMD1 SAMD3 SAMD9L SAMHD1 SAMSN1 SAP18 SARAF SARDH SASH3 SATB1 SBDS SBNO2 SCAND1 SCMH1 SCML4 SDAD1 SDC2 SDCBP SEC24D SEC62 SELENOM SELENON SELENOT SELENOW SELL SEMA4A SEMA4D SEMA7A SEPHS2 SERINC1 SERPINA1 SERPINB1 SERPINB6 SERPINB9 SERPINE2 SERPINF1 SERTAD1 SERTAD3 SESN1 SETBP1 SF3A2 SF3B1 SF3B5 SFRP5 SFT2D3 SGF29 SGK1 SH2D1A SH2D2A SH3BGRL3 SH3BP5 SH3RF2 SHISA5 SHISAL2A SIAH3 SIGIRR SIGLEC14 SIGLEC5 SIK1 SIK3 SIPA1L2 SKAP2 SKP1 SLA SLA2 SLAMF1 SLAMF6 SLAMF7 SLAMF8 SLC12A7 SLC14A1 SLC16A10 SLC1A5 SLC22A17 SLC25A24 SLC25A4 SLC25A6 SLC27A2 SLC30A1 SLC36A4 SLC39A1 SLC39A13 SLC41A3 SLC43A3 SLC4A10 SLC4A11 SLC4A7 SLC6A6 SLC6A8 SLC75A1 SLCO2B1 SLCO3A1 SLCO4A1 SLF1 SLF2 SLTM SMAD1 SMAP1 SMC4 SMDT1 SMIM10L1 SMIM15 SMIM3 SMPDL3A SNAI1 SNAPIN SNCB SNED1 SNN SNRPA1 SNRPD2 SNTB2 SNURF SNX1 SNX32 SOD2 SORBS3 SORT1 SOX4 SOX5 SP100 SP110 SPACA5 SPATA22 SPATS2L SPC25 SPCS2 SPINK2 SPN SPRY2 SPSB1 SPTBN1 SQLE SRGN SRI SRSF12 SRSF3 SRSF5 SS18L2 SSB SSBP2 SSBP4 SSU72 ST13 ST3GAL1 ST6GAL1 ST6GALNAC4 ST8SIA4 STAP1 STAP2 STARD3NL STAT1 STAT3 STAT4 STAT6 STING1 STK24 STK38 STK39 STKLD1 STMN3 STMND1 STOM STRAP STT3A STX11 STX16 STX3 STYXL1 SUB1 SUCLG2 SUGCT SUN2 SURF4 SUSD3 SUSD4 SYF2 SYN1 SYN2 SYNE2 SYNGR2 SYNRG SYT2 SYTL2 SYTL3 TAF9 TAGAP TAGLN2 TAL2 TAMALIN TANC1 TANK TAOK3 TAP1 TAS1R1 TBC1D10C TBX21 TBXA2R TC2N TCEA2 TCF3 TCF7 TCHH TCIRG1 TCP11L2 TDRD7 TEC TESC TESMIN TGFBR3 TGIF1 THAP12 THEMIS THRA THRAP3 THSD1 THUMPD1 THY1 TIGD7 TIGIT TIMD4 TIMP1 TIMP2 TINAGL1 TK1 TKT TLE1 TLE5 TLK1 TM6SF1 TM9SF3 TMA7 TMBIM4 TMC6 TMCO1 TMED5 TMED6 TMEM108 TMEM120A TMEM123 TMEM127 TMEM134 TMEM140 TMEM144 TMEM147 TMEM154 TMEM156 TMEM160 TMEM163 TMEM170B TMEM171 TMEM243 TMEM25 TMEM40 TMEM63A TMEM71 TMEM88 TMEM98 TMIGD2 TMPRSS13 TMSB10 TMTC2 TNF TNFAIP3 TNFRSF18 TNFRSF1A TNFRSF1B TNFRSF25 TNFRSF4 TNFRSF8 TNFRSF9 TNFSF10 TNFSF13B TNFSF14 TNFSF4 TNIP1 TNNT3 TOB1 TOMM20 TOMM22 TOMM6 TOMM7 TOP2A TOPORS TOR1A TOX2 TP53I13 TPD52 TPGS1 TPH1 TPI1 TPM2 TPM4 TPPP3 TPR TPT1 TPX2 TRA2B TRAF1 TRAF2 TRAF6 TRAFD1 TRAM1 TRAP1 TRAPPC10 TRAPPC2L TREM1 TRIB3 TRIM21 TRIM22 TRIM28 TRIM38 TRIM5 TRIP11 TRIP6 TRMT10C TRPC6 TSC22D3 TSN TSPAN5 TSPOAP1 TSPYL4 TTC24 TTC3 TTC39B TTC39C TTC7A TTF1 TUB TUBA1A TUBA1B TXN TXNDC15 TXNIP TYMS TYROBP U2AF1 UBA52 UBB UBE2C UBE2D2 UBE2D3 UBE2L6 UBE2S UBL3 UBXN4 UCK2 UCP2 ULK2 ULK3 UNC119 UNC13D UPP1 UQCRC1 USP36 UTRN VAMP2 VASH1 VAV1 VDR VIM VOPP1 VPS13C VPS4A VSIG4 VSIG8 WDR6 WDR74 WDR86 WNT11 WSB2 WTAP XBP1 XCL1 XG YARS1 YIPF4 YPEL1 YPEL3 YPEL5 ZBED11 ZBED2 ZBP1 ZBTB10 ZBTB32 ZBTB38 ZBTB7B ZC2HC1A ZC3H13 ZFP36L2 ZFR ZFR2 ZNF101 ZNF132 ZNF165 ZNF169 ZNF22 ZNF256 ZNF292 ZNF394 ZNF414 ZNF512 ZNF639 ZNF683 ZNF706 ZNF93 ZNFX1 ZNRF1 ZPBP ZPBP2 ZSWIM8 ZYX
Column: JEM_20222090_TableS3.xlsx-JEM_20222090_TableS3-gene_id
Caption: the lowest number of DEGs (Fig. 1, C and D; and Tables S2 and **S3**)  lists the DEGs in purified NHP CD8 T cells  Click here for additional data file

Paper: PMC10130742 (part 1 of 2)
